Paper: PMC11634941
Source: Rummagene, which extracts columns of genes from supplementary tables. Genes are given as human symbols even where the study used another organism, and not in the table's order.

Column: 432_2024_Article_6042.nxml-Table_1-Gene
Genes (15): FRS2 DGCR8 FBXO22 CSK KRAS SRGAP1 MAP2K2 SMAD3 FGF7 RECQL MDM2 CRKL KDM5A NTRK3 BCR
